Paper: PMC10989547
Gene lists read by software from the paper's tables and supplementary files (Rummagene). Names were converted to human gene symbols, whatever the organism studied; row order is not kept.

Column: JCMM-28-e18230-s002.xlsx-Sheet1-ECM_gene_list
Genes (84): COMP, HSPG2, SV2B, COL4A6, TNN, COL3A1, THBS2, COL11A2, COL6A1, ITGB8, COL2A1, COL11A1, ITGAV, LAMB2, AGRN, GP1BA, GP5, GP9, ITGB5, LAMA5, SDC3, ITGA10, GP1BB, SV2A, ITGB4, LAMA1, COL1A2, TNC, LAMA3, COL5A2, CD44, TNXB, SDC2, COL4A1, ITGA6, ITGA8, RELN, ITGA4, COL6A3, COL4A2, ITGA9, LAMA2, COL5A3, COL6A2, LAMB1, DAG1, LAMB3, CD36, VTN, COL6A6, SDC1, IBSP, ITGA5, GP6, TNR, COL4A4, LAMB4, THBS3, ITGB6, COL1A1, LAMC3, ITGA2, ITGA7, COL5A1, FN1, VWF, SDC4, LAMC1, CD47, ITGB1, SV2C, THBS4, CHAD, SPP1, ITGA2B, LAMC2, LAMA4, ITGB3, ITGA3, ITGA1, ITGB7, HMMR, ITGA11, THBS1
